Paper: PMC8360181
Source: Rummagene, which extracts columns of genes from supplementary tables. Genes are given as human symbols even where the study used another organism, and not in the table's order.

Column: AGE-52-514-s003.xlsx-Table_S6-Unnamed_7
Caption: strong candidate region was discovered at the start of chromosome 9 (6–15 Mb, Table **S1**)  Table S1. Haplotypes showing deficit in homozygosity.Table S2. Overview of 31 C × C litters.Table S3. Survival of 281 piglets born alive from 31 C × C matings.Table S4. Cause of death description for piglets from C × C litters.Table S5. Mapping and coverage statistics from WGS samples from the synthetic Duroc population under study (including the carrier status).Table S6. Genomic variation in high LD with the SSC9 haplotype.Table S7. MYO7A haplotype of the C × C litter including two affected individuals (farrowing date: September 1st 2020)  Click here for additional data file
Genes (5): ACER3, B3GNT6, CAPN5, EMSY, MYO7A
